Paper: PMC4778320
Gene lists read by software from the paper's tables and supplementary files (Rummagene). Names were converted to human gene symbols, whatever the organism studied; row order is not kept.

Column: 12864_2016_2521_MOESM6_ESM.xlsx-SuppTab2_470_IsoformPair_Table-Symbol
Genes (438): DRAM2, NFATC4, LRRC34, FOXK1, LOC728743, OSBPL6, TBXAS1, SLC7A7, BCS1L, ADARB1, ANAPC10, ZNF397, IL1RAP, PARD3, DPH2, ASPSCR1, CLP1, CPLX1, ARID2, USP39, ERMAP, DHX9, NCSTN, WDCP, RASSF8, MAP3K7, C16orf86, UBXN6, RPL23, FNTB, ZNF606, ZNF844, TBC1D17, MTFP1, KLC1, SLC25A51, ACOX1, KANSL1L, CAPNS1, PKNOX1, DCP2, RXRB, PCDHGB6, DHRS7, HLA-C, CEP89, MRM1, ZNF3, KLC2, DTX2, CTDP1, NRL, TMEM9B, PRR3, NDUFAF6, PPP4C, ZNF219, SRSF2, RAB24, TPM4, ZSCAN2, ZFYVE19, RNF38, ZNF133, NIPA1, NRF1, CLCN3, PUS10, CDK11B, ERCC6, POPDC2, NSF, CLPTM1, POLD1, TDP1, NADK, SYNE1, EIF2B4, ZNF484, SON, DHX33, SMN2, GLMN, SCYL1, ALDH16A1, ZSCAN29, DOK1, ST6GALNAC6, SEPTIN6, DEDD, ZNG1A, NOMO2, ZNF500, WDR25, THUMPD2, CYB561, APTX, GABPA, DLG1, DMAC2, SH3BP2, RC3H1, SLC6A6, ADPRH, INPPL1, SUFU, PCDHGB5, GABPB1, ZNF786, DHODH, SMIM19, METTL17, CCDC120, GALNT4, RIC1, CENPT, HNRNPK, IARS1, ST3GAL3, UBL7, KIF27, FKTN, CDH13, NUP155, MAP2K5, DISC1, UROS, DCAF7, ORMDL1, ATG16L2, FAM120C, ARMC8, RASA3, CBFA2T2, TRMU, ZDHHC14, FAM111A, DRC4, EWSR1, CCND3, RPH3AL, CEP78, MMAB, CCT6B, GTPBP3, RPL3, HNRNPU, LUC7L2, MRRF, METTL13, BMAL1, SLC35D4, HSPA1L, RMI1, SAP130, SLC8A1, MRPS11, MMS22L, MACROH2A1, PUSL1, MAPKAP1, CALHM2, IKBKG, ACBD5, AASDH, SIL1, PLSCR3, DUS2, CCDC14, STARD5, ACACA, IDH3G, INO80, BLTP3B, NPLOC4, ZNF493, CSF2RB, NUP50, GNL1, NRDE2, CTNND1, DRC9, SLC35B2, DMPK, KRABD4, DPP8, ZNF385A, ZCCHC9, CREM, EXOC5, MOSPD1, MSTO1, SGSM1, UBA3, EVI5L, EIF4E2, CIZ1, ZNF317, DRC8, TMEM260, SFXN4, IDUA, DAPK3, CAMSAP1, SLC25A19, CCDC77, RAC1, EEF1A1, SPTAN1, MGRN1, COQ10A, RNF220, CCDC50, POMT1, KLF11, PML, ERCC2, ELF1, UBA1, SARS2, UBR2, IL21R, UCK1, LMLN, CHD8, RWDD2A, STRN3, STX16, NEMP1, CHTOP, FIP1L1, RNH1, MTURN, CREBBP, LANCL1, CHID1, SENP1, ZNF17, KPNA1, CEP192, STAG2, FAM219B, SEC31A, INPP5D, KEAP1, MDM4, ACOT9, SCAMP4, SMUG1, CBX5, STK25, ST3GAL4, PEX1, ADIPOR2, VPS9D1, USP37, CCDC152, PTPN23, PTHLH, NUP58, CTDSPL2, SKA2, ABCC1, ZNF507, SF1, LAMA2, DLGAP4, MALT1, SCP2, LIN54, KMT5A, ZNF384, IRF7, ZNF839, IFT52, MRPL43, LSS, ENOSF1, ATG10, EXD3, PQBP1, PRDM10, SMIM7, ATMIN, DNAJC27, APH1A, TLE2, MYO5B, PHF6, KCTD15, MPC2, PBRM1, MYO18A, NUDT1, AHRR, CUEDC2, ATXN10, SECISBP2, MMS19, MBD1, SLC67A1, FBF1, RPS6KC1, ELP5, CLCF1, DIDO1, TMED4, ANKIB1, GPAM, PIK3C3, ZKSCAN1, GBP3, LUC7L, COL18A1, STMN1, ALPL, AK2, LPXN, DLST, TMX3, AKT1, USP47, ST7L, ZNF394, MBD3, SFR1, IDNK, DBR1, DSTN, ZBTB43, NSD2, BSCL2, SOCS6, PCGF5, U2SURP, CLDN12, SUMF2, KLHDC10, AIRIM, MYBBP1A, PAK4, PRELID3A, PPP1R7, CDK20, PUF60, TJP2, ZMYND11, GMPR2, GZF1, BID, CLK2, TTLL11, CHD3, ACOT11, NLGN3, HNRNPA3, EBAG9, MTHFSD, CHMP5, EMC1, SPAST, PRICKLE1, CCDC121, ZNF586, CDK8, UCHL1, HADHB, GSPT1, ZDHHC5, DSE, MIEF2, NHS, KLHL18, ARMC10, CCNJ, ZNF793, PRMT3, CRCP, HEMK1, OPRL1, JAK1, ILKAP, TBL2, PAF1, C1orf52, GOLIM4, UBE2J1, CD46, PARP3, CAAP1, MFF, RBM23, CCNG2, HAUS4, TMEM237, ISYNA1, MTR, PRUNE1, KCTD17, INPP4A, SUV39H2, IL6R, MTRR, RILPL1, QTMAN, WASF2, MTRFR, PCDH19, PDXDC1, SLC2A11, EAF1, ZNF227, TMEM177, TTBK2, NHLRC3, IL18, C11orf68, SRSF6, RASA4, MSH2, SENP2, KPNB1, DGKD, FLYWCH1, MAEA, GIPC1, NFS1, DBF4, PPT2, AKIP1, SCML1, HNRNPA1, CCNK, BAG5, HSPH1, POLK, BCL2L13, RNF121

Column: 12864_2016_2521_MOESM2_ESM.xlsx-Sheet1-Symbol
Genes (42): TPM1, MAPKAP1, FN1, SYNE2, SEC16A, LETMD1, PCBP2, GSN, SUPT20H, PIGT, EEF1D, SF1, KLC1, ARMC8, GNAS, RUSC1, STYXL1, GON4L, NCOR1, CTNND1, ADAM15, PML, POLL, ZNF655, MORF4L2, PQBP1, UBR4, MATR3, EIF4G1, YY1AP1, RNH1, CPNE1, CFLAR, RBM39, ENTPD6, SEC31A, SYNE1, FGFR1, NSD2, HNRNPK, NAP1L1, SMARCA4

Column: 12864_2016_2521_MOESM10_ESM.xlsx-Sheet1-Symbol
Genes (1030): EMC4, ITGAV, INPP4A, CALD1, PLSCR4, RASSF2, SNX12, HDX, RNF19B, CBL, ADAT1, ZNF827, PLXDC2, RXFP3, HPGDS, SH3PXD2A, SLK, PDGFRB, PRRG3, ITGAM, MAST4, NLRC4, PLCL2, TRPC1, TXNL1, ADAM10, PLPP7, NDST2, CLMP, RPS6KA3, DISC1, STAG1, ARHGEF10, CLIP1, FRRS1, DOCK6, BANF1, VENTX, FAS, MNDA, MYSM1, ADAP2, LAT2, MAMDC2, ARHGAP30, PTPRC, STAT3, GLIPR1, VGLL3, CCNT1, HDC, NBPF10, ATE1, RCAN2, ADCYAP1R1, SRP14, MGA, DPP4, DNAAF9, SYNE1, NECTIN3, COL12A1, EXOC6B, CYP2U1, GPR65, FLNA, CLIC4, PI4K2A, SAP18, ZNF354C, MBNL3, PCDHGB7, N4BP2, RAD54L2, NDUFA7, KIFC3, RNF144A, PTPN21, ZSCAN20, SIGLEC7, MRC1, RBM7, GPR176, IGDCC4, CMKLR1, ZNF585B, FPR1, WDR81, KCNQ3, IRAG1, DPY30, HMCN1, CD33, LAMC1, MINK1, TGFBR2, EIF5A2, IFI16, UHMK1, CSF1R, OPHN1, ATXN1, ZMAT3, MYOF, EOGT, LRRK1, C3AR1, LHFPL2, KCNS2, ARHGAP28, SLC25A24, SHROOM4, THBS1, ATP5ME, ALDH1L2, CSF2RA, POMK, TCP11L2, BTBD8, SLC5A3, VAV1, SEC24A, GTF3A, ATP8B4, RAB11FIP2, STK10, WNK3, BTK, ZC3HAV1L, HCK, TLR7, ZFHX4, CHCHD2, SIGLEC5, EEA1, TBC1D8B, CDKL5, SLC39A14, HCFC2, ATP10D, ZNF454, LRRC8C, GNPTAB, LILRB1, KCNJ5, SLC41A2, UBL5, LPAR5, LPP, VCF2, PARP4, FAT4, ZNF366, ZXDA, LRCH1, ANKRD44, GAS7, MARCHF1, ADAM23, CEP170, CDK2AP2, INO80C, SH2B3, LPAR1, NCKAP1L, TM6SF1, NCF2, BOD1L1, IL7R, PTAR1, NID2, PIK3R6, CPVL, AVPR1A, WDFY3, CCN2, FAM168A, ITGA8, TLR1, TRIO, NACC2, GCN1, GGA3, TAGAP, PRXL2C, PLPP3, PLEK, LILRA2, KIF26B, CHSY3, ZFYVE9, C18orf32, CYSLTR2, DCN, ANKFY1, NEK6, TMEM273, ZNF81, RC3H2, PALD1, PTPRE, CMTM1, PLD1, NOP9, CTSK, KLHL6, SPATA13, MPP1, ZNF727, KIF2A, WDFY4, KIRREL1, EVI5, GULP1, DOCK10, LEPROT, GPR20, ITGA9, ENTPD1, ZBTB38, TECR, PHACTR1, PCDH18, CHM, SMAD9, DIO2, SPON1, CD180, METTL24, CHST3, ROCK1, KLHDC10, CPLANE1, ETV1, THEMIS2, ATP11A, TOR1AIP2, PRAM1, CXCR2, RGP1, WASHC4, ZNF717, MEF2C, AMOTL1, SIRPB1, FNDC3B, FNDC3A, RAPGEF2, TASL, IRF8, AP1S2, GPRIN3, KLHL5, ZNF641, HAVCR2, PHLDB2, GAL3ST4, ERCC6L2, SLFN12, ADAMTS2, LCP2, TLR2, HUWE1, VPS13C, RASA2, PALM2AKAP2, FOLR2, GAS1, FYB1, SCAF11, DPYD, CTSG, TFEC, IRAK2, PRDM5, MACF1, COL15A1, BTC, PSAP, RUNX1T1, ZFYVE26, ZEB1, OTULIN, SETX, PROX1, SUSD1, SLC9A7, KLF7, RIC1, ARHGAP20, KLHL20, REEP3, FICD, GPATCH8, MAP3K2, LIPA, ZNF660, CSF1, CPXM2, KBTBD8, KCNA3, PHACTR2, TRIR, ASH1L, MLF2, ILDR2, ARHGAP42, KCTD20, F2R, TGFBRAP1, ZYG11B, GBF1, ROCK2, ZBED3, LILRB4, GATC, LMBRD2, PREX2, ADCY3, ITGB3, SGMS2, PLBD2, JCAD, CHD9, TNFSF14, TRPC6, CCDC88A, SPRED1, CSF2RB, COX6B1, ST8SIA4, CD300C, PLCB2, ABCA1, LTN1, RASSF8, MPZL3, HERC2, AKAP11, CALU, ITPR2, C1S, NHLRC2, CDK15, TXNL4A, KLHL11, PIK3AP1, GRID1, MYH10, CRLF2, ARHGEF17, A2M, MYH9, SLC8A3, CD209, SLIT2, COL3A1, RBFOX2, HIPK3, FLII, COL5A2, IQSEC3, SNX18, EFCAB14, DHRS9, BNC2, TRPV2, CPNE8, TLN1, HS3ST1, DIAPH2, UQCRB, LSM3, CYB5R5, EYA3, SMIM7, ZFX, PFDN1, DOCK4, ZNF426, LRP1, ANAPC1, IRF5, RNF217, ZNF677, GTF2H5, HEATR5A, DYNLRB1, FAM114A1, CLEC5A, MAF, CNTN1, MRPL18, CALHM5, SGCD, SFMBT2, SLC38A7, ZNF221, HS3ST3B1, NDUFB4, HLA-DOA, BRWD3, TRO, TRIM56, UBXN7, ICE1, FGR, RNF213, CTTNBP2NL, DST, MMP14, TBC1D2B, HTR7, CX3CR1, SZT2, TBCEL, PAPPA, FER, PRICKLE1, CPED1, SPN, CYBB, KDR, IL6R, SYNE3, WIPF1, SYNE2, BLTP1, NDUFA1, CPXM1, LUZP1, NDUFA2, MMP2, FLCN, PLXNC1, TNN, ADAMTS9, CXCL16, CCR1, ARSB, TSHZ2, AXL, ZEB2, PLXDC1, GTF2A1, PPARGC1B, ADGRE2, MRO, NID1, KMT2A, HERC1, FKBP14, SYK, SEPTIN11, NRP2, MYCBP2, CD84, GIT2, CREB5, RASSF9, CD226, IGF2R, COL6A3, C19orf53, SYDE1, ALOX5AP, BMP1, FMNL1, APOO, STRN, TRIM44, FAT1, PAQR8, SVIL, LRFN5, FKBP9, ATXN1L, STON1-GTF2A1L, ERLIN1, DSE, ITGA1, USP51, WDR83OS, COL6A6, ZNF843, NEU3, RBIS, DENND3, LIPC, HGF, DIP2C, MELTF, ZNF521, SH3PXD2B, MORC3, PTAFR, TRAM2, VSIG4, GSDME, DCHS1, KLHL27, LAMA2, TIMP2, C1QC, COL14A1, ADPRH, POPDC1, FRMD3, DGKH, FGD2, ARL4C, WNT9A, SS18L2, ETV3, ZNF699, ADAMTS7, TWSG1, POLR1A, TMEM200A, MTIF3, SASH3, NEGR1, GLIS3, MAP4, RASGRP4, LATS2, BACH1, ERN1, RGL1, TMEM200B, NRP1, CD4, MOSPD2, IL10RA, MRC2, RBMXL1, PIWIL4, MERTK, PTPN22, CCR2, STARD8, CREBRF, PLEKHM2, SLC8A1, MAN2A1, SPECC1, EVC2, GPR34, RAB42, SLC30A1, CDC14C, SLFN11, PDE7B, TENM4, NOTCH1, SLC30A4, PLEKHG1, PXK, COX16, SLC1A3, ACSL4, CELF2, ANTXR1, MOB3C, SLC2A9, ZMYND15, PARD3B, TNFRSF1B, SPRY2, PRKD3, TPST1, PCSK5, BACE1, CLIP2, P2RX7, UQCR10, RUFY2, UBR4, FBLN2, ITGAX, PDPR, STING1, SKIL, ZDHHC7, CEP85L, PDGFRA, FMNL3, DPYSL3, CCDC186, NACA2, NPAT, LATS1, NRROS, LAMA1, CDH11, CDKL1, ASAP1, KIAA1614, PRDM11, OTULINL, RIF1, DDR2, LILRB2, C3, MAN1A2, DAAM2, FCGR2C, FLNC, SLIRP, PPP4R2, CDC14B, ITGB2, MPEG1, DZIP1L, TBX18, RASSF3, ZFP92, MET, ROR1, LOX, FRMD6, PKD2, DR1, PTPRD, KCNN3, DENND5A, ARHGAP6, DYNC1H1, MAML2, NPR2, CFH, COL6A2, SLC12A4, VCL, NLRP3, PTPRM, LRRC25, PRDX2, MARCHF8, CNOT1, TNFSF8, RGS18, PALLD, GPATCH2L, TRIP12, DHX8, MDN1, PARVG, MYO9B, DDX21, ANTXR2, RIN3, MS4A6A, SLC12A6, ELFN1, CYP7B1, LNPEP, DUSP3, FSTL1, MTCL3, GPR161, POFUT4, LPAR4, ST3GAL2, MRPL32, ARL10, EGFLAM, ATM, ATF2, RNF168, FKBP15, YLPM1, ACTN1, TRPC3, TAOK1, BIRC2, DAB2, DOCK7, PPTC7, XYLT1, FAM20A, VEPH1, FGD4, CCDC82, JAK2, RGS13, RBMS3, TCAF1, LRCH3, SIGLEC1, DOCK5, BTAF1, IPMK, SALL1, PAM, MFHAS1, AKT3, ZZEF1, YAP1, MARVELD1, SIGLEC9, CYFIP1, WDR44, DDI2, PIK3R5, CASS4, GNA11, KCNA6, SIRPB2, THBS2, BLTP3A, SOX5, LRCH2, UTRN, ITGA4, PRKG1, THSD7A, AKAP13, MOXD1, COA5, CD300E, ARMH4, LILRA1, ERC1, SAMD4A, SLC24A5, RNF150, EBF2, LCOR, RIPOR1, TLR4, PEAK3, VWF, AKAP12, MYO1F, LTBP2, RIN2, PROS1, GARRE1, MYO1D, CD93, FOSL2, COX7B, ZDHHC2, MPV17L2, LPCAT2, SHISA6, SPECC1L, GALNT5, ZBTB37, COL8A1, PTPRO, MRE11, PLAGL1, GIMAP6, MIX23, ZBED1, TLE5, SAMHD1, LAMB1, PTGS1, DLC1, ADAMTS12, SON, DHX33, JMJD1C, BMP2K, HCLS1, NDUFS3, IL33R, MEGF6, GCNT4, PLB1, PCDHGA12, ZBTB20, IL1RAP, BCAT1, CYP26C1, TLR8, FBN1, DOCK2, REST, FERMT3, HYCC1, PLPPR4, KCTD12, APOBEC3C, SCIMP, LRRC3, GTF3C4, EMILIN2, LYST, ETS1, MMP16, RECK, MCTP1, DENND2C, VASH1, SAMSN1, ELK3, LACC1, GOLIM4, PLXNA2, RAPGEF6, NDUFV2, RRAGC, NFATC2, SYT11, NBEAL1, DLL1, SLC16A7, LAMA4, POMP, CNN3, IL1B, SACK1G, FRK, SNCA, SH3D19, IMMP1L, USP49, MYO1E, TBXAS1, TSHZ3, ZNF496, QKI, PDE1C, F13A1, MPDZ, TMEM106A, PYGO1, TTBK2, ASXL2, RUSC2, P2RY1, GPR141, SPEN, SEC23A, RASAL2, RAPGEF1, ZDHHC20, NFKB1, MDFIC, STRIP1, MSR1, MYO5A, BICC1, FMO1, IL6ST, PLEKHO2, DGKI, CSGALNACT2, NDUFB1, AGO1, ANKRD6, RUBCNL, PCDHGA9, ALDH1A3, AFAP1, PDPN, TNS3, AGO3, SLIT3, IL23R, PCNX1, MAPK14, PTPN14, EVC, BMPR2, CALHM2, PFDN4, CYTH4, CD163, JAGN1, IGSF10, URB1, RNF181, EDIL3, PRDM1, TSPAN11, MYO9A, GRK5, RAB3IL1, TRANK1, PXDN, ACAP2, FGL2, HSPG2, NOTCH2, DYNLT1, PAFAH1B2, GBGT1, LUM, BTBD19, JAK1, ZNF469, ARAP3, BACH2, NLRP1, SGK1, SNX29, RECQL, KRTCAP2, WWTR1, POLR3A, APC, AHNAK, SNX30, CPZ, ADAMTS5, CRISPLD2, TM4SF18, RSPRY1, SSH1, ETV5, USP54, VCAN, OSMR, FCGR2A, AOAH, IFFO1, L3MBTL3, CLEC4A, AGO4, KRABD2, AMPH, PRKAR2A, ARHGAP31, CARD6, MINDY2, PPFIBP1, CHTF8, DENND5B, SIGLEC11, MSRB3, MDGA1, INPP5D, VSTM4, ATP5MJ, XRN1, STAB1, DNAJB14, GLG1, MXRA5, PEAK1, IHO1, TCF4, TLR6, SNX20, ARHGAP21, CARD11, COX5B, FMN1, CD200R1, MGAT5, CACNA2D1, TCP11L1, DPY19L1, PEAR1, GCSAML, HEG1, TBX15, GMEB1, CD109, FILIP1, GAB3, BEST1, SPTAN1, SLA, MLXIP, RAI14, RABGAP1L, FNDC1, CYTH3, EPB41L2, LIMS1, PSMB1, SLCO2B1, DGUOK, LRIG2, SIGLEC6, NHSL2, FCGR3A, PDE10A, ADAM28, SERINC5, KDM5A, EMP1, EXT2, FPR3, HIPK1, NDUFA8, KCNAB2, PCDHGA6, PIK3CG, PAM16, PDE3A, RASA3, NT5E, DNAJB4, ATRX, RNF111, UTS2R, P2RY12, COX7C, PDZD8, SIRPA, PTPRG, BICD1, RORA, ANGPTL2, SMCR8, SEMA3D, KIF13A, ADCY7, SGTB, RALGAPA2, RNASE6, DOCK11, IER3IP1, PTGER4, CD300A, ZKSCAN8, CD68, VPS26C, BST1, PGAM4, CACNA2D4, LYN, REL

Column: 12864_2016_2521_MOESM7_ESM.xlsx-Cluster1-Symbol
Genes (89): PAF1, DHX9, MBD3, CRCP, CREM, GABPB1, GZF1, GABPA, ZNF786, CBX5, SCML1, ELP5, ZNF384, ZNF394, ZNF500, CBFA2T2, PCGF5, ZBTB43, ZNF397, MYBBP1A, PUF60, SAP130, ZSCAN29, PRDM10, ZMYND11, ELF1, NFATC4, DIDO1, ZNF227, ZKSCAN1, MALT1, ZNF606, BMAL1, KLF11, ZNF385A, EWSR1, ZNF3, KMT5A, CTNND1, AHRR, EAF1, ERCC2, CHD3, ZNF133, ZNF317, ZSCAN2, NSD2, ZNF17, STRN3, CDK11B, PHF6, NRF1, IRF7, ZNF586, ZNF484, SF1, SUV39H2, PQBP1, CHD8, PBRM1, PML, UBA3, ZNF844, KRABD4, DEDD, TLE2, MMS19, ZNF219, RXRB, ARID2, PKNOX1, SCYL1, ZNF493, CDK8, HNRNPU, NRL, FOXK1, LIN54, IKBKG, ERCC6, ZNF507, PTHLH, CCNK, KEAP1, MDM4, ZNF793, MBD1, SUFU, CREBBP

Column: 12864_2016_2521_MOESM7_ESM.xlsx-Cluster2-Symbol
Genes (34): KPNB1, PUS10, ADARB1, SMN2, RAC1, HNRNPK, PQBP1, DBR1, TRMU, GTPBP3, FIP1L1, RNH1, SRSF2, DUS2, DHX9, DCP2, MSTO1, SRSF6, CCT6B, RBM23, MRM1, HNRNPA3, BCS1L, U2SURP, CLP1, USP39, MACROH2A1, HNRNPU, GSPT1, HSPA1L, HNRNPA1, PUSL1, SF1, PUF60

Column: 12864_2016_2521_MOESM7_ESM.xlsx-Cluster3-Symbol
Genes (36): KPNB1, ATG16L2, SENP2, MYBBP1A, BID, RPH3AL, MALT1, EXOC5, ZNF384, PML, NUP50, SEC31A, HNRNPA1, CHMP5, BMAL1, KLC2, PEX1, PRICKLE1, KLC1, NUP155, GIPC1, SPAST, STX16, UCHL1, RPL23, SCAMP4, NSF, SIL1, SCYL1, MYO5B, KPNA1, RAB24, WASF2, AKT1, NUP58, ATG10

Column: 12864_2016_2521_MOESM7_ESM.xlsx-Cluster4-Symbol
Genes (31): CCND3, STAG2, PARD3, CCNG2, GSPT1, LMLN, CDK20, UBR2, SUV39H2, MAEA, ERCC2, MSH2, CDK11B, ANAPC10, AKT1, CCNK, POLD1, SPAST, ZMYND11, DSTN, SEPTIN6, PBRM1, HAUS4, UBA3, KMT5A, DBF4, SKA2, MDM4, SF1, STMN1, PML

Column: 12864_2016_2521_MOESM7_ESM.xlsx-Cluster5-Symbol
Genes (5): GSPT1, SUV39H2, PRMT3, MTR, HEMK1

Column: 12864_2016_2521_MOESM7_ESM.xlsx-Cluster6-Symbol
Genes (17): ARID2, SAP130, MACROH2A1, CHD3, CREBBP, PBRM1, MBD3, MSH2, PAF1, HSPA1L, NSD2, CHD8, SUV39H2, KMT5A, INO80, DAPK3, CBX5

Column: 12864_2016_2521_MOESM3_ESM.xlsx-Cluster1-Symbol
Genes (5): RNH1, SF1, HNRNPK, RBM39, PCBP2

Column: 12864_2016_2521_MOESM3_ESM.xlsx-Cluster2-Symbol
Genes (12): PQBP1, ZNF655, RBM39, CTNND1, SF1, YY1AP1, SMARCA4, MORF4L2, NSD2, PML, NCOR1, NAP1L1

Column: 12864_2016_2521_MOESM3_ESM.xlsx-Cluster3-Symbol
Genes (5): CFLAR, PML, PIGT, SYNE1, GSN

Column: 12864_2016_2521_MOESM3_ESM.xlsx-Cluster4-Symbol
Genes (10): CTNND1, SMARCA4, NCOR1, RBM39, ZNF655, SF1, PQBP1, PML, NSD2, MORF4L2

Column: 12864_2016_2521_MOESM3_ESM.xlsx-Cluster5-Symbol
Genes (5): POLL, TPM1, PML, MORF4L2, NAP1L1

Column: 12864_2016_2521_MOESM3_ESM.xlsx-Cluster6-Symbol
Genes (6): SMARCA4, GNAS, TPM1, PML, KLC1, SEC31A

Column: 12864_2016_2521_MOESM8_ESM.xlsx-PanCan_BRCA_rsem_isoforms_norma-Symbol
Genes (217): GABPA, LUC7L2, ALDH16A1, THUMPD2, CTNND1, CHD3, PUS10, PQBP1, PRR3, ZDHHC5, ZKSCAN1, IARS1, MYO5B, EVI5L, ABCC1, CCDC50, ST3GAL3, QTMAN, RPL23, EAF1, SPTAN1, CCDC77, DCAF7, VPS9D1, RMI1, SLC7A7, KLHL18, ERCC6, CLP1, HSPH1, AKT1, NSD2, OSBPL6, TMEM9B, PCDH19, SLC35D4, NRDE2, BAG5, SENP2, MRM1, PHF6, RWDD2A, UBR2, DHX9, STARD5, ZBTB43, PRMT3, COL18A1, NCSTN, ZNF394, C1orf52, PRELID3A, CHD8, ZNG1A, ZSCAN2, GMPR2, GIPC1, AIRIM, MIEF2, UCK1, UBA1, HNRNPA3, GABPB1, CRCP, GSPT1, ZNF317, FAM120C, ZNF839, SMUG1, EIF2B4, CREBBP, ACACA, ELF1, FIP1L1, ZNF384, WASF2, RIC1, PPT2, GOLIM4, SCAMP4, MTFP1, CALHM2, PARP3, KEAP1, CCND3, MAP2K5, HLA-C, TJP2, SUMF2, CCDC14, EIF4E2, CIZ1, APH1A, MGRN1, GLMN, MTRFR, ANAPC10, ZFYVE19, LRRC34, SRSF2, DLST, NLGN3, ZNF793, FOXK1, CLCN3, CHMP5, LPXN, ARMC10, NIPA1, CDK8, PPP1R7, NEMP1, SMIM7, LIN54, SLC35B2, STMN1, SENP1, EWSR1, ANKIB1, KPNB1, CUEDC2, WDCP, UBL7, DRC9, PARD3, KCTD17, DBR1, DGKD, ORMDL1, CHID1, CCT6B, CCNJ, SMIM19, MRPL43, ZNF586, SARS2, AKIP1, POPDC2, SECISBP2, HEMK1, CPLX1, BID, CCDC121, SPAST, HNRNPA1, TMED4, DPH2, INPP4A, CBFA2T2, MYO18A, MDM4, FAM111A, BLTP3B, SCP2, CCDC152, AASDH, COQ10A, ZNF385A, ACBD5, SH3BP2, ZNF606, MMS19, ZNF219, CEP89, TBC1D17, RAC1, DPP8, ALPL, IDH3G, DRC4, MFF, EXD3, PTPN23, MSTO1, TDP1, ZNF493, MAP3K7, BCL2L13, LSS, RAB24, CEP78, PRUNE1, STRN3, PRDM10, UBE2J1, CD46, PUSL1, ACOT11, ARID2, SRSF6, MBD1, SLC2A11, CYB561, ACOX1, KLC2, ZMYND11, NUP50, METTL13, ASPSCR1, ST6GALNAC6, SFXN4, PUF60, STK25, TMEM260, SMN2, TTBK2, ZDHHC14, CAMSAP1, ISYNA1, DMPK, DRC8, NUP155, RNF121, ATG16L2, MACROH2A1, NADK, CHTOP
